Paper: PMC7342662
Source: Rummagene, which extracts columns of genes from supplementary tables. Genes are given as human symbols even where the study used another organism, and not in the table's order.

Column: cjh-40-02-168.nxml--激酶
Caption: 1．ABL激酶通路基因异常：ABL家族相关融合基因主要涉及ABL1、ABL2、CSF1R和PDGFRB基因，见于约14%的儿童Ph样ALL患者和9%~10%的成人Ph样ALL患者[4]–[5]。ABL家族相关融合蛋白的结构与功能均与BCR-ABL融合蛋白类似（**表1**  Ph样急性淋巴细胞白血病中常见激酶基因异常[5]–[8]ABL1ABL2CSF1RPDGFRAPDGFRBCRLF2JAK2EPOR
Genes (8): ABL1 ABL2 CRLF2 CSF1R EPOR JAK2 PDGFRA PDGFRB
